Source: Rummagene, which extracts columns of genes from supplementary tables. Genes are given as human symbols even where the study used another organism, and not in the table's order.

Genes (8): CD8A, MME, SLAMF7, CD38, SDC1, ENTPD1, BCL6, CD68
Column: BNEO_NEO-2024-000304-mmc1.xlsx-Supplemental_Table_3-Supplemental_Table_3_Antibodies_for_immunohistochemical_staining

Genes (894): TESC, LARP4B, ZC3H18, DIAPH3, UTY, BMPR2, RASGRP3, ATR, PRKCB, MAP4, BCL7A, TAF1B, AP1S3, MON2, PPP3R1, LDHA, RPL23, CBFA2T2, DDHD1, NSMCE2, TMCC1, HLTF, XPO4, SAMD12, KANSL1, P4HA1, RPL27A, ASB3, CRCP, FANCA, WDR7, UQCRH, TPM2, FARP1, WWP2, PCDH9, CALU, PHLPP1, TBL1XR1, STAG1, OSBPL11, RBM26, CLYBL, NCALD, MBTPS1, MECP2, KLHL14, USP12, HIPK2, XPO1, ANAPC7, HIVEP1, CDK6, SINHCAF, PRKDC, SUCLA2, IKZF1, PUM3, TOP2A, ZDHHC20, TP53, NFAT5, CYB5B, CBX5, ATP5MC1, LUC7L2, RNF10, COP1, RAB29, ARSB, HTT, MED26, HIP1, BTBD9, SLC2A5, DDX54, PBX3, HS2ST1, NUCLEOLIN, ACSL3, ZNF107, ALOX5AP, CAMKMT, FAF2, FUT8, ETV6, CLTA, PUM1, PELI1, TNRC6A, ENTPD1, PRORP, DENND1A, ZNF608, SLC16A1, PIAS2, MDM2, SLC44A1, CLEC2D, ETFB, PPM1G, SRPK1, SUMF2, B4GALT1, MRPS31, VWA8, GOT2, FNDC3A, ZDHHC21, ATF5, ADAM19, VMA21, VOPP1, TRAF3, ZNF407, ITFG1, ABHD3, TPP2, VMP1, NBAS, AHR, POU2F1, ASXL1, CUX1, ADIPOR2, SENP5, RPRD2, MT-ND1, VAV2, AP1G1, NAA10, MNAT1, CUL1, ZEB1, TMEM245, DLG1, TRA2A, ATP2A2, ELMO1, YEATS2, SBNO1, SGK3, ANKRD17, GSAP, SULF2, ERC1, RIC1, RPL7, BRCA1, USP25, KMT5A, PTBP2, PIEZO2, PHF21A, RPS5, COLGALT1, GTSF1, SCYL2, UPF3A, RPS11, XPO6, MAN1A1, VPS13B, MT-ND2, EPS15, TENT2, ESR2, ADCY3, SNX13, EZH2, RNF34, EIF3B, PRDM15, P2RX5, ARL15, PLEKHG1, FGD6, YBX1, FBXO21, INVS, CDKAL1, WDR70, NAA25, DMD, CHCHD3, DYM, NAA15, LDHB, RFX3, RPL13A, CSPP1, KPNA3, CEP85L, SLC9A7, PRKRIP1, PHKB, PCBP2, CNOT1, GCSH, MAD1L1, DECR2, CHKA, UBE2S, WDR4, PAXBP1, GNL3L, AK3, PRPF31, SLC4A7, HEATR5B, SLC5A3, ZNF148, OSBPL3, RBM6, DTYMK, MT-CO1, SKAP1, PARN, PPM1L, CNR2, CNOT4, AGPAT3, SFMBT1, MSH2, CDK8, SF3B3, BNIP3, MARK3, SLX4IP, ISOC2, SIK3, YWHAE, ATP1A1, SLC39A11, PA2G4, CAAP1, TMEM117, PKN2, POM121, RAPGEF1, FBXO11, TTC28, ZMYM2, TAOK1, TUBB6, CELF1, RAB21, MYO3B, NUDT1, LLPH, DTNB, TXNRD1, TCL1A, CENPE, TLK2, CCM2, ARFGEF2, KANK1, ZNF611, EML6, GTF3A, NEDD4L, AOPEP, ATP2B1, ITGAE, OTULIN, WDR26, TIMCC, PAN3, LRCH3, SRPK2, MED27, NCOA1, FCRL5, PPP2R5C, HELZ, DDT, UBE2E2, LARP4, ZCRB1, ZMYND8, ATAD2, MARCKS, APTX, PPP2R5E, RABGAP1, SMYD3, NOP58, NUP93, CBL, GART, HDIP1, PPP1R12A, ATXN7, NCOR2, AGTPBP1, ZHX2, FBXL20, TUBGCP3, DYNLL1, CTNNB1, ABI1, IGF2BP3, RRP1B, CARMIL1, MPHOSPH9, SPPL3, ATAD2B, HIVEP2, CDK12, UIMC1, COMMD1, ERCC6L2, CMSS1, RUVBL1, RPS10, EPHB1, TNPO1, NACA, SNRPD3, DCAF12, C6orf62, DENND4C, BCAS3, FOXK2, FANCC, EBF1, SLC37A1, RBM33, ANKRD26, PDLIM5, WDR20, SFSWAP, GEN1, RNF38, MLLT10, CSNK1G1, KIAA1958, ZNF83, CSGALNACT2, BAZ1B, MIB1, GCNT2, SLC7A1, AP3B1, MYO1D, IMMP2L, TXN, ZNF827, JPT1, KDM5A, HDAC8, SCAF8, TP63, GGA1, ZRANB3, GATAD2A, ZFHX3, PDS5B, SMURF1, ARHGAP25, JMJD1C, PCCA, MICAL3, RPL28, TRRAP, CNTLN, NUP214, COPS9, EIF2AK1, DGKH, XYLT1, ITPR2, UBE2K, POLR2J3, RPL9, TAF2, UBR5, PEG10, ZEB2, WAC, ZNF814, ARID1B, RSRC1, AKT3, CAMK1D, FBXL17, ORC6, TFRC, PPP2R2A, ANKIB1, NSD2, ARHGEF7, RPL15, ABR, BICD2, MTREX, PLCG2, ADAMTS6, PTEN, PPP1R2, TMEM106C, SNED1, CDCA2, DYNLRB1, RASSF3, HERC2, SH3TC1, ZSWIM6, DIAPH2, SUCLG2, PTPRJ, FARP2, HECTD4, GLS, SNX30, CD70, PRRC2B, PPP6R3, MT-CYB, STK3, GLG1, RREB1, PRIM2, AFF2, KIF11, GAPVD1, RNF121, KIAA1217, MKI67, DIS3, PPTC7, TRIO, KIAA0040, RPS4Y1, HNRNPH1, TBC1D5, ACACA, PLCL2, ZCCHC8, RPL7A, AICDA, MCM4, RUBCNL, SEPTIN2, TEX10, RPS7, ZNF586, MT-ATP6, HNRNPM, THADA, RANBP10, DKC1, LRCH1, SKAP2, TRIP12, FTO, ATP11B, RFC3, HLCS, LCLAT1, VTI1A, FOXJ3, SNRPE, USP10, TMBIM6, NDFIP2, TENT4A, SPTBN1, FARS2, BRAF, DNM1L, R3HCC1L, WDPCP, KDM2B, MYCBP2, VPS13A, RAD51B, ERBIN, RPS20, ASH1L, PAFAH1B2, SCMH1, RPL5, FAM222B, PPP4R3B, GRHPR, OSBPL8, ADNP, FBXW8, DHX9, R3HDM2, RPL12, CBFB, HELLS, DIP2B, ID2, YBEY, BATF, ATE1, DNAJC2, RSRC2, UBE2G1, TYW1B, MACO1, IQSEC1, CCDC88C, PTGES3, MBD5, ZFAT, TNS3, COBLL1, HSP90B1, NRF1, PHF14, SERBP1, CBLB, HMMR, CEP192, ZNF609, PDS5A, EVI5, SMARCC1, POU2F2, SMG6, NFATC3, INPP5D, EIF4G3, CDR2, FBXW7, LGALS3, MT-CO2, MOB1A, CHFR, RAB1A, PRCP, EIF4A1, TOP1, CCDC91, YWHAG, CHD6, SYK, TMPO, PICALM, SOS1, SRBD1, TRIM13, EEF1G, CAMK2D, RPL35, RFWD3, CARD11, EIF1AY, SLC38A1, NCOA2, NCOA3, CERS5, CAMP, TFCP2, SPG7, SCAI, ARPC2, SARNP, PHACTR2, PTBP3, UQCRC2, MSH3, YAF2, COMMD10, FUS, PIBF1, TRPS1, WDR43, XKR6, RPL37A, RAB10, BABAM2, PMM2, SPIDR, UBAP2, R3HDM1, DTNBP1, ARL6IP1, ORC2, ITGAL, STX8, NAP1L1, CD58, PABPC4, ARB2A, CLASP1, LARP1, CDYL, TAB2, RGS10, ASPM, TCF12, NLRC5, AUTS2, MKLN1, TMEM131L, TYW1, ARID2, BRD10, SND1, MTMR1, FSTL5, RPL21, RASSF6, DDX10, FNBP1, NSD1, SMC2, PSME4, USP7, MRPL51, SELENOI, MYO5A, PIP5K1A, ATF7, MAST4, RBM27, CSNK2A1, COG5, PARP4, VKORC1L1, NR6A1, TRAPPC10, RNF216, NPLOC4, IKZF3, RPS17, KLF12, SEPTIN7, CDC42SE2, MTA3, CUL3, IRF4, SET, CD63, SMC5, KRIT1, MT1X, ANKRD33B, RALGAPA2, ADAM17, PUM2, GTF2I, RHBDD1, UBR3, PITPNC1, UBAP1, ZNF587B, CLEC16A, ST3GAL2, MTHFD1L, FAM168A, LDAH, DHRSX, ST14, PRKCA, SLC1A4, AACS, KIDINS220, DIDO1, MTAP, GRK3, SMG1, SCFD2, ZNF787, CHD9, ZMYM4, WWOX, GATAD2B, LMBR1, RAN, EXT1, UGCG, ANKRD11, DDX3Y, RFX7, CAB39, SPTLC1, RPTOR, UHRF2, DYRK1A, UBE2H, SHLD1, LRRC75A, RHEX, FKBP5, DOCK10, EIPR1, CUL5, FAF1, PSPC1, MAPKAP1, RFTN1, SCAF11, TPT1, CCDC141, MED13L, ASXL2, SLC2A13, MBTD1, ENO1, BLM, PTPN11, PRC1, TRAPPC9, SMC6, VPS53, ATP11A, ATXN2, PSMD12, RB1, RSBN1L, FRS2, SNRPD1, CMIP, KDM4C, GAB1, BZW2, EP400, RPS16, FGGY, DENND1B, PSMD1, EPB41, FOXO1, HINT1, ELF2, IGF2R, FBXO10, RPS6, KDM3B, TOX, SEC61B, ZNF544, SNRPF, SLMAP, TCF4, ROCK2, CCT8, ATG7, XXYLT1, BMPR1A, MCOLN2, KLHL42, PRDM2, NBEA, SPATS2, CSNK2A2, BIRC6, LRBA, GSK3B, PHTF2, USP34, APBB2, KMT2C, ZFAND3, SLC71A2, CDKN3, DIS3L2, LHFPL2, SLC25A26, POLR2J, SLC7A6, CCT4, GBF1, GTF2F2, RAPGEF5, CCDC6, FABP5, PAX5, DNAJC3, RUNX1, CENPF, MRTFA, TAOK3, UBE3C, TET3, POLA1, PPM1E, BRCA2, EIF4B, TMEM135, OSBPL9, RPS15A, NF1, SBF2, RPS2, TNPO3, LMO7, HACD3, TNRC6B, XRCC4, PCNT, SMC4, STAU2, NOL10, RCC1L, ERO1B, EHMT1, ATP5PF, RERE, NIBAN3, ANO6, AFF3, ARHGAP26, DUSP22, RSPH1, CAMK4, TUT7, SIMC1, NME2, FAM120A, CPM, IL7, EXOC4, GIGYF2, SREBF2, MDFIC, MLEC, CCDC88A, ATXN7L3B, ZC3H13, RABGAP1L, RBPJ, RC3H1, PEBP1, RAP1GDS1, CCT3, NUBPL, ZCCHC7, WNK1, ABL1, USP9Y, STK39, CYTH1, SLC23A2, MAN1A2, LYN, NETO2, PRELID1, POLR1D, KCNQ5, SPRED2, MEIS2, MED13, ZNF160, CEP128, ARHGAP24, RIPOR2, CDK5RAP2, MT-ND4, SCFD1, NFATC2IP, GALNT2, MGMT, BRI3BP, CFLAR, AKAP13, PPHLN1, LRPPRC, BCL11A, TLK1, GGCT, QTMAN, CD44, PDE8A, ZNF804A, CLINT1, CHAMP1, FOXP1, STRN3, EHBP1, GTF2H3, DTX1, CENPP, METTL15, STK24, QKI, RPL6, ZNF480, PAWR, MT2A, STIM1, VEZT, LCOR, PPP1R21, LRRK1, MT-CO3, PRKCE
Column: BNEO_NEO-2024-000304-mmc1.xlsx-Supplemental_Table_4-Unnamed_1

Genes (862): KANSL1, SLC9A7, BZW2, LDLRAD3, SSR4, MRPL1, ZFX, VPS13B, ZDHHC17, EIF3J, APC, CDS2, MAGOHB, RALGAPA2, CD70, RFTN1, MACO1, GMDS, SNRPE, ZEB1, BRAF, DIAPH2, ANKIB1, RPS6KA3, MCOLN2, ARSB, NDUFAF5, EVI5, COMMD10, PPP6R2, ALCAM, SERBP1, LMO4, ANAPC7, CCDC6, EP400, XRN2, DOP1A, UQCC1, DCUN1D1, TPM2, RIPOR2, DECR2, FBXO10, MON2, MEIS2, SERTAD2, METAP2, CDC42, CKAP4, PIAS2, LDHB, STRN3, ELL, ZFC3H1, MRPL51, MRPL42, PMM2, NOP2, NAA10, NFKB1, PSMB3, IFNAR2, RILPL2, ZNRF1, ENOX2, VDAC1, SEPHS1, PRKCA, R3HDM2, BEX3, SAMD12, GPCPD1, NR6A1, DENND1B, EIF6, DTX1, NME1, RASSF3, PCGF5, ZMYM4, GEN1, PUM3, PIM1, RPL5, RBMX2, NDUFAF2, CLMB, NT5C2, CYTH1, THOC2, MSL3, KCMF1, PSMA3, CMSS1, EBF1, SLC25A6, CDK5RAP1, TIMCC, GCNT2, PSMD12, RAPGEF5, TAOK3, MTDH, LLPH, CLINT1, NBDY, CAMKMT, SCAND1, GNA12, UPF3B, SMS, AIFM1, TBC1D20, DNAH8, TTC28, MT-CYB, SRP14, MT-CO1, PTPN11, KIAA1958, KDM2B, TNFAIP8, CNOT1, SRPK1, OSBPL10, RNF121, SLMAP, PPM1L, EIF4B, ABHD18, ZCCHC3, MBP, PLCL2, ANKRD17, NCOA6, MYO9A, UBR3, CSNK1G1, TPRG1, SMG6, MED13L, MLEC, LRRK2, ARL15, MTMR1, MRPL20, SLC23A2, BCAT1, CDC42SE2, CHCHD3, PMAIP1, PHF21A, MT-ND1, SEC11C, BCL2L1, BRWD3, PSMA1, SH3KBP1, RASSF6, TIMM10, MGME1, RAP1A, FAM241A, ATP5ME, RPS11, STAU2, BABAM2, CISD1, SLX4IP, CTPS2, HIPK2, ERC1, PUM1, RPL7A, RPL23, RPS2, TM9SF3, RPL12, RPL15, PPP2R5E, UTY, SNED1, CLIP1, PDCD11, RAPGEF1, NCBP2, RPL22L1, HM13, ETV6, TYW1, CEP83, GOT2, YBX1, CUL5, SLC2A5, PITPNB, POLA1, CLEC16A, TRAF3, PSMC1, KPNA1, ZNF292, FAM135A, FOXP1, RPL37A, PSMB5, KLF13, UBR5, PPIB, GPATCH2L, GLUL, ZSWIM6, ATP11C, NOP56, NOL10, CRNKL1, MTX2, TMSB4X, ZNF609, BASP1, COP1, WDR20, GNPTAB, CBLB, EPHA4, STOML2, EBP, RPL35, COX7B, KPNA4, CD44, BCKDHB, PPTC7, FMNL2, PITPNC1, SYK, UTP20, SEC61G, SINHCAF, TAF4B, FKBP5, CNR2, MYO3B, SIL1, MT-ND4, ATXN10, DYRK1A, XIAP, ARHGAP24, RBM26, RASAL1, DHRSX, ATP5MC1, SLC25A13, MRPS26, IMMP2L, MRPS35, HTT, ATP13A3, YAF2, CHMP4B, RPRD1B, REXO2, NDUFV2, PHF6, RPS16, RREB1, GRK3, GAB1, AFF2, SMYD3, ATOX1, DRAM1, EXT1, ARMCX3, PCBP2, BRCC3, PSMD11, ATF7, CSPP1, KIAA0040, CDK6, NUP93, VTI1A, EMG1, NUP153, MAP3K5, PDHA1, RFX7, ARMCX6, CSNK2A1, GPATCH8, ATXN7L3B, DIP2B, NRF1, FABP5, RPL18, APEX1, CDK12, FRS2, TXNL1, PAFAH1B2, EPB41L5, ZC3H7A, ITPR2, RPL7, PPM1A, ERCC6L2, SNRPD1, ZNF407, IL2RA, WDR11, VMP1, RPL27A, PSMA2, MNDA, FARS2, CFDP1, DMD, RPL13A, USP10, NAA25, TASP1, MT-ATP6, TRPC4AP, MECP2, WWOX, SLC16A1, TCF12, SNRPB, CENPP, USP3, TMEM131L, COBLL1, PCNA, SNTA1, SNRPB2, POU2F2, EIF2S2, CPNE1, UQCRH, RPL10, MAP3K20, GSK3B, NAA15, S100A4, UCHL3, SORL1, TRAPPC9, MNAT1, QKI, RPL9, CRLS1, RAB28, SLC25A46, WDR43, VEZT, ZFAND3, HMGB3, USP9X, MAPK6, WRN, DNAJC5B, ENO1, EIF4A1, SHLD1, HINT1, RNF34, PUS7L, RPL36A, RNF111, RPS6KC1, HNRNPM, TRPS1, ABCB7, NDUFC2, RPS20, IGBP1, FBXL20, MT2A, KIF3B, ITPA, CDKAL1, CBX5, MTHFD1L, LCLAT1, CD27, TMEM230, FBP1, SUSD6, SHOC2, AHR, NAE1, ACACA, SSBP1, SCFD2, SLC25A5, CAMTA1, ATXN2, EIF1AY, PAN3, MRPS17, NEDD4L, KANK1, RPS4Y1, ZNF106, SOX4, LARP4B, ATRN, TBL1X, NFAT5, DCUN1D5, TP63, MAGT1, ABCA1, NDUFA12, RAB21, ATXN7, RPTOR, CSNK2A2, CD80, SLC38A1, GALNT2, RPL36AL, TRIAP1, PPP6R3, ATF5, MRTO4, EED, WDR33, DSTN, PTPRA, MAPKAPK5, GTF3A, IL21R, ORC2, BATF, NACA, TAB2, BICD1, SAE1, ARB2A, TXNDC17, GRHPR, WAC, GLS, NKAP, EIF2S3, TGFBR1, PRDX2, COA4, GTSF1, RNF10, ZRANB2, FOXJ3, MSI2, ATRX, YWHAG, SLC2A13, CD2AP, SNRPD3, ACBD6, SCAF8, HCK, PUM2, KLHL42, RHEX, WDR70, DDX3Y, TDG, NDUFS1, KLF12, AICDA, CTNNBL1, DYNLRB1, CCSER1, RPS17, CHD4, PTPN2, MRPS9, ZNF654, ATP6V1H, RBM39, TMEM163, TTC27, AP3B1, TMEM135, HIVEP3, SEC61B, ATP2B1, RALGAPB, TFRC, RPN2, HIVEP1, FBXO11, SENP5, RAD51B, RBPJ, DRC9, TIMM13, MAP4K5, ATP9B, SMIM26, HUWE1, PSMB2, OTULIN, SKAP1, ZCRB1, CCT8, CHKA, MDFIC, ZEB2, PPP1R14B, BIRC6, PRKDC, SCAF11, DDX10, MAPKAP1, GNL3L, TSFM, NCALD, IMMP1L, SAMD8, MRPS31, TNRC6A, DDT, COG5, LGALS3, CAND1, MRPS23, RPS10, MRTFA, TRAM2, AFF3, FAM168A, R3HDM1, TBC1D22A, ZHX2, KMT2C, ARHGAP26, ECPAS, SLC44A1, PIP5K1A, B4GALT1, PTPRJ, FBXW7, STAG2, PAICS, PANK2, EBI3, ABCE1, MT-CO2, MBTD1, PPP1R12A, CFLAR, RUNX1T1, FKBP1A, MYO1D, ARID2, TAF2, CAB39, BACE2, UBE2G1, SPIDR, TAOK1, STK3, SPPL3, DHTKD1, CD63, ZNF804A, SNX13, PPHLN1, SEC14L1, PSMD9, DUSP15, PRDX4, TXNRD1, RPL6, XKR6, GATM, TENT2, ANKRD33B, PHACTR2, USP9Y, SLC39A11, PDRG1, BTBD7, RIC1, HECTD4, TMA16, ERBIN, PIN4, RASGRP1, RAN, MORF4L2, AGPAT3, BTF3, HSD17B10, PTBP2, TCF4, VMA21, CYB5R2, RPL39, ABI1, FNBP1, PCCA, ZFAT, AGO3, ACTG2, RPL29, ZNF451, MT1X, AOPEP, PRKCB, C1QBP, SND1, MRPL19, NBAS, RPL17, TRMT6, ETNK1, CLEC2D, EEA1, RPAP3, PSMD1, SETD5, FGD6, NSFL1C, ARHGEF3, PRKCE, CELF1, INO80, GALNT1, RPL10A, CNPY2, DNM1L, MDM2, GNL3, FBXL17, SLC25A26, HNRNPC, AP3S1, DKC1, HSP90B1, RC3H1, SEC11A, VPS8, FHIT, DDX52, C3orf38, FBXO21, TOX, RUNX1, P4HA1, RALA, KDM5A, EXOSC7, KIZ, ATP5PF, MT-ND2, PDLIM5, SARNP, RAB29, TOMM20, NPM1, HDIP1, RABGAP1L, GOLGA4, FRY, TAF1, NDUFAF8, CAMK4, PDGFD, ELK3, CDC27, IDH3B, MAN1A2, PSMA4, OOEP, VWA8, BMPR2, NUBPL, ZDHHC20, XPO4, PICALM, CXCL13, TM9SF4, HLA-DQA2, TNS3, MRPL3, MYL6B, ELF2, POLR2I, STIM2, UTP14A, SRSF9, NINJ2, TBL1XR1, DTD1, RPS27L, CAMK2D, PPP2R3B, NPLOC4, TCEAL8, SNRPD2, RPL7L1, PBDC1, SLA, TBK1, DOCK10, PSMB1, TFCP2, NCOA1, EI24, UBE3C, VOPP1, CUX1, KIF21A, FUT8, MRPL32, POU2F1, EIF4G3, MED13, PRRC2B, CALU, MAPRE1, STK33, IDH2, SYAP1, SUDS3, GPN3, COMMD7, RBM33, THADA, EDEM2, G3BP1, GLG1, ASH1L, PPA1, MTREX, CBFA2T2, STK39, OGT, CAMLG, ATE1, ZDHHC14, PRORP, ZNF22, ARL3, NXT2, PA2G4, ENTPD1, QTMAN, FEZ1, RBM27, EIF1AX, OTUD5, MIB2, SPAG16, KDM6A, ZNF827, BCL7A, ASXL1, MAST4, SNRPF, TXN, ARIH1, NIFK, CTDSPL2, IKZF3, MT-CO3, FTO, PLBD1, SIK3, NME2, NDUFS6, ZNF281, ATP2A2, LARP4, ARL5A, MT-ND3, BLM, UBAP2, PPFIBP2, PPP4R4, ABHD3, PEBP1, ESF1, LIMS1, DENND1A, YWHAE, MCTS1, OLA1, SOX5, RPS4X, PTGES3, LRCH1, SBNO1, ILRUN, PHF8, RPL24, PSMD14, CASK, SSR3, NFKBIZ, RUVBL1, C5AR1, GTF2F2, WNK1, P2RY8, RAB5IF, GRAMD1B, TNPO3, THOC7, LSM5, CCDC91, FAS, SEPTIN6, ABCD3, RNF115, TANK, PRPF40A, USP12, ARID1B, EEF1E1, LHFPL2, BBC3, RRBP1, RPS7, DHX9, PPP4R3B, RNF169, NAP1L1, SIPA1L3, NAA20, MARCKS, NFKBIA, AHCY, MED14, UIMC1, ROMO1, FCRL2, KIAA1217, RANBP1, STAG1, VBP1, EEF1G, HDAC8, RBM17, EXOC4, MAP3K7CL, SFSWAP, ACOT9, POLR2J, ASTN2, CLASP1, IGF2BP3, ITCH, DCAF10, CCSER2, ACSL4
Column: BNEO_NEO-2024-000304-mmc1.xlsx-Supplemental_Table_4-Unnamed_5

Genes (1057): ZNF518A, TESC, GNB1, GALC, TBC1D22A, ANP32A, ANKRD10, FGD4, PYHIN1, RASSF3, OXSR1, CD70, WDR7, CHD9, DNAJC7, CSNK1G1, LRBA, SAE1, ZEB1, RPS6KC1, CNOT6L, RNF13, BLNK, ZNF141, PPP3R1, TCL1B, CDC42EP3, JARID2, RESF1, LARP1, CASP8, NAA15, SKAP2, CCND2, HAVCR1, LBR, EHMT1, VAV2, USO1, PSMA3, GSK3B, EIF4A1, GMDS, CREBBP, ARPC5, SPRED2, MTHFS, FAM222B, ZNF107, PPP1R16B, S100A16, HCK, KANSL1, VPS41, GNL3L, CDK13, DDX52, CTSS, HNF1B, CHST11, ARFGEF1, SLA, GATAD2B, ARHGAP25, SERPINB1, SPG7, DCAF1, NDUFS4, PCED1B, PELI1, NF1, SYNE2, ARL15, SIDT1, LGALS1, NEK8, CDR2, FBXO10, QTMAN, ISOC2, RAB8B, THYN1, RASSF5, IL7, CYB5B, PSMA2, SPATS2L, NUP88, TRPS1, TMA16, SPTBN1, MED1, RPA1, IL21R, RUFY1, ZNF83, TAF4B, SNRPE, RNF213, SMYD2, THUMPD1, RSRC1, SNW1, MDFIC, BTBD19, WIPF2, NSRP1, MTX2, ID2, VPS13B, RPS16, HIVEP3, FKBP5, DIAPH2, CLCN3, ABCA1, WDR41, PAN3, AMPD3, IGF1R, PITPNB, CDC73, MT-ATP6, WASHC4, FOXJ3, HDAC8, DAP, EIF5B, NFKBIZ, EBF1, MDM2, PARP8, MIOS, WASF3, TEX14, STAT3, ELP4, ZDHHC14, RAB7A, KCNQ5, MTREX, DHX36, PEAK1, CPNE5, NBEA, PUM1, ARHGEF3, RREB1, SLC39A9, MTSS1, SNRPG, CREB3L2, PHACTR1, EIF4G3, ARHGAP18, PAK1, IREB2, PPP2R3C, TBC1D15, ENTPD1, ZNF148, ITGAL, SYNRG, PPP3CA, HIVEP1, HMG20A, ARHGAP24, ATP9B, CHL1, SETDB2, CTSC, STRN3, FRG1, DRAM1, CRCP, SNX6, STX8, BBX, DOCK10, PPP1R14B, SMURF2, ELK3, SUZ12, UBA6, ERC1, YWHAE, NLRP1, C1GALT1, WWOX, USP53, BABAM2, TCEAL8, MNDA, SYTL3, BCL2L11, RSBN1L, TLE4, CDK6, SOD2, NDUFS1, HTR3A, LPXN, RDX, ZNF407, PPP2R5C, LYN, GTF3A, NMT1, RALGAPA2, RAD50, C12orf75, CTPS2, BCAS3, PIM1, PAICS, ANXA4, PPM1A, TRAPPC10, ANP32E, MAP3K13, UBR4, AP1S1, GLYR1, DDX21, PRICKLE1, STAG1, FBXO28, DIS3L2, ZBTB20, TNS3, FXYD2, COXFA4, TRAPPC8, MORF4L1, S100A10, AP2B1, FOCAD, PIEZO2, CSNK2A1, RIF1, IL10RA, SLC43A2, NUP42, ARAP2, BTBD7, SHLD1, DCUN1D1, MICU2, CDC5L, MTIF3, NFKB1, LARP7, HPCAL1, HMBOX1, SLC2A13, ZFP91, SPAG9, SETX, ZNF710, PRDM1, SERPINB6, HDDC3, CWC27, ARHGAP44, AICDA, PHF21A, CABLES1, DSTN, VPS35L, BRIX1, DLEU7, RGS12, SYAP1, CHD2, TNFAIP8, BRAF, SLC38A1, DOCK8, CDK12, GRAMD2B, BZW2, RELB, SUCLA2, RFX3, RALA, RAB3GAP2, C3orf38, MT2A, ZNF608, ARFGEF2, PDZD2, DKC1, MED13, VTI1A, POLR2J, RASA3, UHMK1, ATXN7, OSBPL3, NT5DC1, GPBP1, PARP4, LITAF, FCRL2, ACOT13, TET2, COMMD1, SCN3A, TSG101, NUDT1, IKBIP, TMEM131L, LRRK2, RIPOR2, GBE1, AKAP9, NME1, NSMCE2, KIF13B, LDHB, UGCG, SLC25A13, INO80D, RBMS3, NUMB, ARB2A, USP9X, TUT4, ZRANB2, TXN, ZNF644, CLEC16A, BEX3, HTT, CUL5, CYFIP2, DLGAP1, LMBR1, EHD1, ANKIB1, CAST, FAM168B, KIF21A, PSEN1, ATG7, FABP5, BIRC6, SMG6, RCBTB2, CDKAL1, MRPL1, MT1X, CUX1, MTMR6, CD2AP, RPL7, SORL1, RBPJ, ACADM, NEDD4L, SHLD2, EIF3J, PIBF1, NR3C1, AP5Z1, DRC9, RNF216, S100A6, RPL23, CSNK1E, HNRNPM, GLG1, DIS3, MIB2, LPCAT1, STRN, NCF2, ISG15, MED13L, SMYD3, NUP153, MICU1, RPL23A, PTPRE, FHIT, GPATCH8, SMARCC1, APBB1IP, GPR160, AFF2, TRIM2, BASP1, DYNC1I2, CCNG1, EHBP1, CCDC82, ANXA5, LIMS1, UBE3C, AVL9, BANP, DCAF6, CMIP, C6orf62, TMEM243, RAB30, ERBIN, ETS1, VMP1, DNAH8, PLSCR1, AGPS, AIM2, PPP4R3B, BATF, DIPK1A, NUFIP2, PRIM2, ZFAND3, MT-ND1, DYRK1A, GALNT2, AGO3, SNX25, CNR2, XRCC5, DTNB, CDYL, CAPZA1, METTL15, BICD1, CYSTM1, BCL11A, SENP7, SUSD6, JUP, FNIP1, ACYP2, GPATCH2, SLC38A2, FBXL20, SUPT3H, ITM2B, VPS13D, GPBP1L1, FAM193A, PRKCB, ANKRD33B, AKT3, AP3B1, MYOCOS, PHF14, CREBRF, ATM, NAPG, BCL2L13, RASA1, CELF1, SRI, THADA, SEPTIN7, GLS, IQSEC1, SS18, PTPRG, ARMH3, VPS53, PCCA, SDAD1, BCL2A1, ASB2, DMAC1, RICTOR, SFMBT1, PLCG2, SUCLG2, SNX14, HDAC9, SLC39A10, AIMP1, COMMD10, GRB2, CELF2, ZNF292, ACOT9, PCF11, SERBP1, AGPAT3, ISG20, ARMH1, PSMA4, PCNX1, SPCS2, ST3GAL2, NASP, C2CD5, TTC28, MBP, CCDC141, TENT4A, APOE, MAPK6, RPL13A, SEC24A, FEZ1, RNF38, SMURF1, CARD11, SMS, KIF26B, OGDH, OSBPL11, PUM3, PTPRJ, MSH3, SLC37A1, RUBCN, IFI16, ALCAM, ANKRD12, SLC35D4, MNAT1, FBXW7, VIM, COX20, FOXN2, OSBPL10, PPM1K, PAFAH1B2, ATP11B, EBNA1BP2, SLC25A26, EIF2AK1, PTGES3, CAPRIN1, VWA8, PSPC1, SCN2A, RRBP1, TRIP12, SNRPD3, DHRSX, NCALD, PHACTR2, SET, JAK1, ITPR2, INTS4, DENND4C, WARS2, RUNX1, MEIS2, ATR, PMM2, PIP5K1A, ASCC1, STK4, ABCE1, XRCC4, SLC7A1, CBR4, MACC1, SFTPB, TBL1XR1, SLC9A8, CDS2, RPRD2, UFC1, TTN, PLEK, ELMO1, WWP2, GAB2, SEC31A, PPP6R3, MRM2, PRDM15, DHX9, CCDC91, DTNBP1, PRCP, ZNF827, RBM33, KMT2C, STEAP1B, PDE8A, MRPS9, INO80, ASXL2, MGME1, JADE3, OARD1, TTC1, TTF1, SERPINB9, YWHAG, IL2RA, TIPRL, BACH1, ZBTB44, FNBP1, RPL7L1, ANKRD17, MT-CO3, AKAP13, LCORL, RPA3, ZNF451, CD1C, CAMK1D, C1QBP, DDX10, MITD1, SUSD1, SKIL, USP10, UBE4B, ZSWIM6, MTHFD1L, RHOQ, BTBD9, NREP, CFLAR, SSB, NLRP2, SERTAD2, AKAP10, CBL, TGFBR2, JAZF1, RAPGEF1, DECR2, CLEC2D, MLLT3, ATF7IP2, NR4A3, HDIP1, ORAI2, KLHDC4, PAK2, ZC3H18, S100A11, DLG1, VOPP1, ECI1, ZNF611, GLCCI1, ABCC1, MRPL32, SYK, CLINT1, WDPCP, PAWR, RPS11, ADAMTS6, CASK, LCK, SRP54, TAOK3, CMSS1, ZC3H7A, GTSF1, NIPBL, FBXO34, ZNF480, ACACA, ATXN2, STK3, TNRC6B, CD58, DENND1A, PAXIP1, PSMA7, PTPN4, AP1S3, S100A4, TAX1BP1, ARFIP1, FOXP1, PRDM2, GPATCH4, FBXL17, CHMP3, NDUFS2, IGF2BP3, STAG2, OXR1, POU2F2, SH3RF1, SYMPK, SETD5, KPNA1, TET3, GOLPH3, PLAAT3, ANKRD11, VRK2, R3HCC1L, ECE1, GCNT2, FSTL5, BRD10, LMBRD1, IK, FKBP3, SUMF1, SH3BP5, PPFIBP2, NEDD9, CFDP1, ANXA2, RPS20, BBS9, SRGAP2, GAB1, KCNAB2, TCF4, MAPRE2, DUSP22, XIAP, FNDC3A, RAB3GAP1, ASB3, GEN1, BCAT1, TFCP2, UMAD1, QRICH2, CD63, BTBD1, PBX3, IQGAP2, B4GALT1, PFKP, ZNF700, CYS1, CBX3, DMD, TMEM154, BMPR2, SH3TC1, SNX8, WDR26, NLRC5, APPBP2, FBXW11, ATF1, ZFAND6, NAP1L1, GNL3, LSM12, PYCARD, RPL27A, MT-CO1, STAU2, YBX1, PARM1, DLG2, DDB2, CHD3, PARP15, ITGB8, NABP1, TRRAP, ST14, E2F3, SLMAP, ACTR2, JADE2, SKAP1, MAP4, RECQL, BICRAL, ZRANB3, SPPL3, QSOX2, AFF1, EPB41L5, DESI1, UBR2, TXNDC11, ILRUN, ITFG1, VPS8, ANKRD55, CHMP2A, UBE2K, MYO1D, TBC1D5, WDR43, USP15, DYM, SEC24D, UBE2E2, MCOLN2, DENND5B, ACSM3, ZCRB1, ATP11A, ABCG1, ZFR, WDR70, ELF2, ZNF804A, KIAA1217, SCFD1, HIVEP2, RNF144B, FTO, CDC42SE2, EPC2, SIPA1L3, ZC3H4, MYO6, GTPBP8, CNOT1, FOXN3, CAMKMT, ETF1, HAVCR2, ZEB2, CSNK2A2, ZNF496, TPK1, ANKRD13C, SCAPER, ABCF1, EMILIN2, GPATCH2L, CEP63, MPEG1, DNAJC2, RFFL, RHBDD1, NSD1, GMFG, OPA3, ATP6V1D, SP140, ATF5, USP32, NR2C2, RASGRP3, INTS6, ARHGAP17, TSC22D2, EXOC4, PICALM, RB1, PTPN1, PLPP3, SLC39A11, AHR, RAD51B, PPHLN1, SNRPD1, PTBP3, KTN1, PRKDC, SCFD2, AFF3, SNX13, IL6ST, DOCK2, ZNF91, ETV6, MACROD2, APRT, ZNF511, GRN, SIK3, SMARCA5, RPS29, MPLKIP, EP300, MAPKAP1, PSMD11, IMMP2L, OAS1, BAZ1A, RAB29, RBBP8, ARID4B, AOPEP, CCL3, TRIM44, CD44, MRPS10, DCAF12, PAFAH1B1, UBAP2, MT-ND2, MBTD1, NFKBIB, SPOP, TLK2, RPS17, PTBP2, PTRH2, MT-CYB, SLC15A4, SNX29, MT-ND3, RAB3IP, KYNU, NOL10, SLC44A1, SLC9A9, SLC9A7, LPP, FUT8, ARID2, RILPL2, TMEM135, CCR7, ASH1L, IRF2, RHOBTB3, METTL5, FXR1, CLASP1, FBXO11, ST8SIA4, TAOK1, UBAP1, THOC1, HNRNPC, NME2, MT-CO2, ZNF101, CCT5, CBFB, MAP3K14, UBE2R2, SLC16A7, FAF1, TNFRSF13B, ACBD6, SNRPB2, CPEB4, MSI2, ATP6V0A1, SLC7A5, LDLRAD4, SUPT5H, ARHGAP26, CMTM7, LRP5, EXOC2, ZFAT, NAMPT, OPTN, ARK2N, CARMIL1, PSMD12, TTC17, NDUFAF2, EIF2S2, GRK3, MRPS31, SMAD2, INPP5B, ABHD18, CALM3, DEK, PRORP, RHEX, JMJD1C, ATXN10, REXO2, COG5, ABCA6, AGTPBP1, PHKB, PRKAR1A, TP53, INPP5D, PCSK7, RAB10, TXNDC17, P2RY8, SMC5, COP1, SBF2, ZNF586, TTC39C, NIT2, SNRPA1, LIMD1, CAMK4, TTC27, MTPN, RPS10, PRKCE, TPT1, QKI, UQCRH, CFAP97, MT-ND4, TRAF3, ARHGAP15, NBAS, NMI, HLA-DQA2, ESR2, COBLL1, SNRPF, FARS2, GTF2F2, TBCK, RPS27L, SGMS1, BCL2, MYO5A, ADNP, MYCBP2, KDM2A, GOSR1, IKZF3, PPP1R15A, TUT7, IRF4, ARCN1, XYLT1, EPSTI1, FBP1, PPP6R2, CBLB, ATF6, XPR1, SRD5A1, NAPSA, ATP1B1, MAML2, SMARCB1, IDH3A, TOX2, HSP90AB1, NUBPL, RTN4, PSMA8, TYW1, EPS8, KCNK1, SAMD9L, AP1G1, CLEC17A, SMARCAD1, EXOC6, NFAT5, DYNLRB1, FBL, EIF2S1, TANK, GLRX, AHCYL1, SOX5
Column: BNEO_NEO-2024-000304-mmc1.xlsx-Supplemental_Table_4-Unnamed_9

Genes (932): SSR3, FAM107B, SOX5, SETD5, ARB2A, GATAD2B, YWHAE, NAP1L1, TNPO3, ZNF827, DDX42, MT-CO3, LSM3, SUCLG2, COPS9, HERC2, CCDC141, ELL2, TPRG1, AFTPH, RFC3, CASP3, SLC2A5, ZNF644, OSBPL3, SEMA4A, ZFAT, DCUN1D1, TMEM107, ULK4, KLHL14, MT-ND3, RYBP, SLMAP, AP1S3, PPP1R10, BUD23, BICRAL, CMSS1, QSOX2, UIMC1, BMPR1A, APPBP2, TXLNA, DRC9, NCOA1, TNFAIP8, FABP5, MDM2, RAPGEF1, JMJD1C, PIM1, NCALD, AOPEP, BZW2, ARMH3, CLPTM1L, WDR43, BTBD7, EIF3J, SS18, RNF213, ATP9B, ARL15, FBP1, OSBPL10, MYO1E, SLA, HOMER1, RASGRP3, DHX9, ABI1, BRIX1, CPEB4, IRF4, TRNT1, UHRF2, RIPOR2, GLYR1, SIPA1L1, NCOA2, CREBBP, EGR1, MAP4, STAG1, NUBPL, TAOK3, GSK3B, CERT1, ZNF804A, ABCD3, TTC1, PRDX6, RO60, SETD2, VGLL4, BCL2L13, FEN1, ZHX2, RHBDD1, EIF3A, GATAD2A, AFF2, DECR2, CTNNB1, PAICS, PHTF2, RFTN1, JAK2, PDGFD, DYRK1A, TMA7, ATP5ME, TLK2, PPFIBP2, RALGAPA1, TRPM4, VWA8, CNOT10, RELB, SLC23A2, DCAF1, AFF4, SLC15A4, RPL37A, RHOQ, MEIS2, DOCK10, ARHGAP15, JMJD6, NOP56, C6orf62, GLO1, CCDC69, TCF4, USO1, SELENOS, STT3B, WAC, AGO2, PMM2, CDC42SE2, HIVEP3, SKIL, MSH3, NOP58, ALCAM, MT-CO1, AP1G1, SNRPE, EIF4A1, NSD1, SERPINB9, EIF2S2, TPRA1, PTBP2, PAM, ZFP91, SLC38A1, MYLIP, ATAD2B, PITPNC1, NFKBIZ, PSME4, BCAR3, FXR1, MCOLN2, PRKAR2B, MEF2A, ZBTB38, ATF5, MT-CYB, KCNQ5, OPA1, DDHD1, PFKP, CSNK2A2, SERTAD2, IGF2R, BRI3BP, TCF12, EIF4A3, ZNF609, SUCLA2, UBR5, HELLS, AHR, RGS13, B4GALT1, LCORL, NOL11, MYO9A, PPP2R5C, ARPP19, BABAM2, RAF1, POLG2, SNRPF, CHCHD3, PUM3, PCDH9, HDAC8, CSNK1E, PIAS2, SLC25A19, NBAS, IL10, TNFRSF13B, BPTF, SMARCC1, CADM1, PDS5B, RUVBL1, GTPBP4, HDLBP, AGO3, MRPL20, SGMS1, MICAL3, MT-ND4, ZNF586, HSP90AB1, ADCY3, DNAJC1, CLASP2, NFE2L3, TIMCC, EPC1, CUX1, NASP, FBXO10, KMT2C, SMARCA5, RPL13A, MZB1, MIF4GD, BTG3, TAOK1, SEC11C, KNL1, RAPGEF5, ATP5MC1, IGF2BP3, LRCH3, ERH, DNAH14, CCDC91, TRAPPC9, TBL1XR1, TRAPPC10, STEAP1B, NFKB1, NARF, BIK, SRPK1, HCK, AREG, WDR70, PLBD1, PPP1R2, SDCBP, STAT3, ZFAND3, MT-CO2, ZFAND6, EXOSC7, USP48, DDX21, HLA-DQA2, CYSTM1, RHEX, RANBP1, CDK12, CDKAL1, FBXO34, GRB2, UPF2, CDHR3, SBNO1, ELMO1, ZEB2, FUBP1, GLG1, SCN2A, BCL2, MYO1D, PHF21A, CLASP1, MAP2K6, TMEM117, HIGD1A, TBC1D15, RPS29, ARIH1, ASXL2, MCPH1, ZBTB1, CYTH1, SEL1L3, NCK1, STK4, UBE2R2, SCMH1, SLC20A2, VPS13B, TOMM6, MT1G, IQSEC1, ABHD18, SORL1, BMPR2, SMYD3, PPP6R3, ITFG1, PUM1, UBAP2, MRPL1, EPB41L5, CCNL1, FHIT, NGLY1, PRKCE, CSPP1, HDIP1, BTAF1, GATM, SEC14L1, SLC7A1, MT-ND2, GPCPD1, BORCS5, GNL3, TNS3, PRDM2, EI24, SENP5, PDSS2, ERO1B, PEBP1, NEDD4L, TRAM2, NRBF2, CRCP, CHD2, FKBP5, WDPCP, TRAK1, BLM, GOT2, RABGEF1, HIVEP1, COMMD10, ZNF608, SMURF2, CMIP, RAP1GDS1, ATP8A1, SUMO2, MRTO4, S100A6, ARK2N, BATF, PSMD12, CDC73, APEX1, PAN3, NFATC1, MFAP1, TBC1D5, MED13, MAPK6, TAF4B, KIAA1217, DLG1, PCED1B, AP3S1, ZMYM4, MT-ATP6, BARD1, SLC4A7, NR3C1, NSUN6, VDAC1, TNRC6A, RASSF6, ZNF407, ZRANB3, ANXA2, TAF2, CNOT1, FCRL5, SETDB2, STK39, MAN1A1, TTN, VPS8, TOX, HELZ, RPL7, PFDN2, TEC, HMGB1, SEC61B, GMDS, SIK3, ZSWIM6, TMA16, ECE1, TEX14, DENND1B, HNRNPA3, RB1, CASK, ATXN7, RBBP8, ERCC6L2, PEAK1, CCDC137, UBE2H, DDX52, SLC71A2, RPS11, SEPTIN7, FAF1, STIM2, GTF3A, NUSAP1, PCLAF, RUBCN, ARHGAP24, RNF38, ZCCHC8, LAX1, SNW1, IP6K2, SPAG9, GRHPR, CD2AP, DGKH, USP9X, TMEM131L, NFATC2IP, HERC4, FCRL2, DUT, KLHL18, KPNA2, RIOK1, P4HB, SUZ12, ZCCHC7, USP32, PITPNB, CCDC18, CCT8, KHDRBS2, PRKAR2A, GBF1, SND1, RGS2, ABCA5, AKAP13, DOCK2, ASB3, PDLIM1, GALNT2, POLA1, FRYL, RPL15, USP8, TRAF3, ELK3, PTPN1, NDUFAF8, SIRT1, GOLGA4, UBE2G1, PMAIP1, VMP1, PPP2R2A, RPS16, DYNLRB1, NUFIP2, MYO5A, NUMB, UBAP1, ABCF1, UBR1, PRKAR1A, LRP5, LIMD1, NRCAM, MT2A, LDLRAD4, VCF1, QTMAN, ST6GAL1, RFX3, TXN, YBX1, RBM6, BAG1, PLCG2, PRKDC, ATL2, GPBP1, PHF6, MRPS27, CLEC16A, MSI2, SNRPD3, CAMKMT, FOXJ3, FGD6, ATXN2, TOX2, WDR7, FBXW11, ACBD6, MCTP2, SRP72, RSRC2, PTK2, POU2F2, TESC, MTREX, KCNAB2, TRIP12, AFF3, KANK1, CAMK1D, SMS, TCOF1, CENPU, XRCC5, BTG2, SUSD6, EPC2, TP63, IMMP2L, ZBTB11, PRKCA, SH3BP5, ARFGEF1, RPS6KB1, LYN, CFLAR, ESR2, SNRPB2, ATE1, DYNLL1, CCT3, EXOC4, PAFAH1B1, SRP14, PAK2, ATG7, SNAPC1, DDT, SOS1, EIF5B, XPR1, PPM1G, NAA15, FCHSD2, MBD5, BCAS3, TUT7, SH3TC1, ZFHX3, IP6K1, RPS20, MKLN1, KNTC1, NR2C2, SERBP1, TSC22D2, BCL2L11, PRDM15, ITPR2, ANKHD1, CD247, FBXO11, PSMC5, RAB5A, GNB1, CSNK1A1, ARL8B, HLTF, SLC25A13, DNAJC3, BRD10, SUPT5H, GALNT1, MBTPS1, LDHB, SUMF1, TM9SF3, ZNF511, UBA6, ANKRD11, RAB29, CSNK2A1, LARP1, XKR6, MAPRE2, EHD1, PELI1, KANSL1, RELL1, GRAMD1B, SIPA1L3, ATF7IP2, STAU2, CARD11, NUP210, PTPRJ, OXCT1, MAP3K20, NF1, ETF1, TENT4A, NBEA, PLCL2, TXNDC11, SCAPER, ABHD3, SPCS2, TYW1, BID, SET, IL10RA, NUCLEOLIN, OXSR1, RIF1, TIPARP, TTC27, TOP1, ORC6, RALGAPA2, POU2F1, NOL10, ZNRF2, PAK1, ABCG1, METTL15, CDYL, ASH1L, MARK3, CCDC12, CLTA, FNBP1, BTBD9, VOPP1, CYB5A, USP7, RCOR1, FNDC3A, CHEK1, GTSF1, SAR1A, SETX, ZRANB2, HNRNPM, UBE2E2, NSD2, RIC1, WDR20, NAA10, PHACTR1, LGALS3, KLHL42, ANKRD33B, MRPS28, SRSF4, RERE, BLNK, TRIM13, WNK1, DTNBP1, LCOR, PIEZO2, MT-ND5, MCTP1, GEN1, ATAD2, SRPK2, BRAF, WDR26, JAK1, BICD1, LARP4B, FBXW7, NSD3, OGDH, MAGEB2, R3HDM1, RREB1, ARF4, UBAP2L, CCDC88A, RAB1A, YTHDF3, DDX5, ATP1B3, ZEB1, RASA1, KDM3B, PRKCB, SHLD2, MBP, CNOT6L, BACH1, SLC12A2, CSNK1G1, RBM5, PPP2R5E, MIER1, HPS5, TXNDC5, E2F3, NUDC, NAMPT, GAB1, SNED1, PCNA, RBPJ, PSMB5, HNRNPC, ADA, TCEAL8, C1QBP, SLC39A11, RBM33, NIPA2, CALU, ASXL1, MRPS7, MT1X, FBXL17, IL21R, ARIH2, DENND1A, HSPD1, HS2ST1, GLS, UGCG, RABGAP1, CROCC, LMBR1, CTDSPL2, SLC7A5, ATF6, SCFD1, FOXP1, GPR160, BEX3, PHF14, ADAM19, DIAPH2, SLC1A4, NFAT5, LRBA, MSL2, SYAP1, SEPTIN11, FUT8, PAX5, SLC39A9, RAB10, XYLT1, SLC7A6, OTULIN, RPL27A, MRTFA, HSP90AA1, IKZF2, CCM2, SRSF3, FARS2, DAAM1, CRYM, NR4A3, UQCRH, TRA2B, EHMT1, CDR2, IQGAP2, MRPS25, PA2G4, PPM1L, POLE3, PSEN1, SYNE2, RTF1, RPS10, CTPS2, NCOA3, MRPS6, EIF2AK4, EP300, TSHZ2, LMO7, ITGAE, HSP90B1, ETV6, SUPT6H, GCNT2, PPP1R16B, MAP3K13, SCFD2, FNIP1, EZH2, UBE2E3, RGS10, DKC1, WDR45B, ASB2, RILPL2, CCDC191, MSH2, PPP3R1, CCDC138, TRPM7, TTC28, DMD, PPP1R14B, ARSB, RFX7, PIP5K1A, BAZ2B, NME1, TPM2, TRRAP, EVI5, CEP95, RPS17, SEC24D, CUL3, NCKAP5, SMURF1, DYNC1LI1, RPTOR, ATP13A3, PPM1A, RABGAP1L, SUPT16H, EIF4G3, SMG6, SLC5A3, PSMA7, NPLOC4, CLINT1, EBF1, TFCP2, TRA2A, TLK1, NUDT5, PSMA4, STX8, CHKA, HTT, NSMCE2, VTI1A, ARID5B, NUP153, SAP30BP, ANKRD28, NUP98, RPL23, VEZT, INO80, SPIDR, CAMK4, IKZF3, SHOC2, FOXK2, NME2, MTHFD1L, RUNX1, LPCAT1, CENPP, HIBCH, ANKRD17, PCCA, PRIM2, TFRC, YWHAG, TET2, ERBIN, TUT4, ILRUN, PHLPP1, DSTN, CAMK2D, ARFGEF2, MDFIC, EML6, ARHGAP26, SNRPD1, MTA3, COG5, USP34, WWOX, S100A4, ERC1, SEC31A, PHACTR2, STRN3, RAB7A, ADK, STK3, SLC25A33, USP36, MEF2B, CELF1, MICU1, POLR2J, SMC5, BIRC6, DNAJB6, NIFK, CAMTA1, RAD51B, DNAJC7, ENOSF1, EXT1, MT-ND1, PRORP, CNR2, INTS6, TRPS1
Column: BNEO_NEO-2024-000304-mmc1.xlsx-Supplemental_Table_4-Unnamed_13

Paper: PMC12082138 (part 1 of 3)
